Gene lists read by software from the paper's tables and supplementary files (Rummagene). Names were converted to human gene symbols, whatever the organism studied; row order is not kept.

Genes (8): BRCA1, BRCA2, KRAS, NTRK3, PHF6, POLQ, SMAD4, TP53
Column: ol-28-04-14610.nxml-Table_II-Gene_alteration

Paper: PMC11332573
